Paper: PMC11579877
Source: Rummagene, which extracts columns of genes from supplementary tables. Genes are given as human symbols even where the study used another organism, and not in the table's order.

Column: mmc1.pdf-0-Gene
Genes (20): SLC31A1, STEAP4, MT2A, STEAP1, ATP7B, MTF1, MT3, SCO1, MT1G, CCS, XIAP, MT1A, COX11, COMMD1, ATP7A, MTF2, STEAP2, ATOX1, COX17, STEAP3
